Gene lists read by software from the paper's tables and supplementary files (Rummagene). Names were converted to human gene symbols, whatever the organism studied; row order is not kept.

Genes (45): ACTR3B, ADAM32, ANKRD18A, BCORL1, C2orf76, CLMP, COL18A1, CYP2U1, DZIP1L, EIF3F, EPOR, FBXL2, GCAT, GTF2H2, HEMK1, HS6ST1, JAZF1, LUC7L3, MAP3K7CL, MAP4, MEGF6, MFGE8, NEK1, NIPSNAP1, OAT, PKN3, PMAIP1, PSMD3, SEC61A2, SFI1, SGSH, SLC38A2, SMN1, SOCS5, SRSF1, STAT4, TANC2, TARS3, TIFA, TIPE1, TNRC6C, TRIM37, ZDHHC17, ZNF25, ZNF57
Column: 170289.f1.pdf-515-THRAP3

Genes (44): ADGRL1, ADORA1, AGPAT4, AP3S1, ARHGAP33, ATP2A1, CA11, CAMK1, CDH3, CDRT4, CNNM2, CNTNAP1, CR2, CST6, CYB5B, ELAVL1, FOCAD, FRAS1, GDA, GDI1, HYLS1, IRF2BPL, KIAA1586, LTBP3, MAP3K3, MDM4, NPHP1, PAQR6, PARD3, PBX1, RAB18, RAB36, RAPGEF2, SCG5, SEMA4F, SIM2, SLC30A4, SRGAP1, SRSF6, SYTL1, TAB2, TPBG, USP45, ZNF37A
Column: 170289.f1.pdf-516-LOC54492

Genes (44): ACTA2, AMZ2, ANO8, B3GNT4, BEND7, CCDC136, CCN1, CLTCL1, CTTNBP2, CUEDC2, DMKN, EVA1C, EXOG, GLI2, GMPR, GNB3, GRK3, HECTD2, HMSD, HRK, IQCJ-SCHIP1, KATNAL1, LATS2, MICB, MTARC2, MYBL1, N4BP2L2, NMT2, PAQR7, PKD1, PPP2R3A, PPP3CA, RAB6B, RASGRP1, RNF125, RPL22L1, SHANK3, SLC9B2, STOX2, TBCEL, TCF7L1, TSPAN4, VWDE, ZNF280B
Column: 170289.f1.pdf-517-NKIRAS1

Genes (45): ARHGAP31, ASPHD1, BBS5, BEND6, CCNG2, CEP112, CEP85L, CFAP70, COL11A2, COL6A2, CTNNB1, DBP, DENND2C, DIP2C, DRAM1, EMID1, EZR, FYCO1, FZD3, GPR161, HNRNPH3, HOMER3, KCNIP2, KLHL5, LRRC8C, MAP1B, MID2, MLF1, MRC2, MT1H, NCS1, NUAK1, PARD6G, PCDHA1, POLN, PTPRU, RNF141, SCHIP1, SCN8A, SLC16A9, SLC36A4, SMURF2, SNX10, STARD9, UTRN
Column: 170289.f1.pdf-518-MPP2

Genes (42): ADAP2, ADGRV1, ANXA6, AP1S3, BDNF, C9orf72, CCNDBP1, CFD, CHRFAM7A, CLDND1, DPYD, EMP3, F2RL1, FBXO44, GPX8, KLK7, LAPTM4B, MARK1, MCOLN3, MFAP2, MT2A, MYL9, NAV3, NEO1, NFIC, NME4, PALLD, PITPNC1, PKIG, PRKAR2B, PSMG1, PTPN13, RECK, RHOQ, RNF217, SLC16A14, SYTL3, TLE2, TMOD2, TTC7B, TTLL7, ZNF618
Column: 170289.f1.pdf-519-RASSF8

Genes (47): ADGRF1, ANTXR1, ANXA10, CALD1, CD55, COL12A1, CSAG2, CYBRD1, EML1, ENAH, EPB41L2, FERMT2, FMNL2, GLUL, GNAI1, GPAT2, HBE1, IFITM3, ITPRID2, KISS1R, KLHL13, MAGEA12, MAGEA2, MAGEA3, MEF2C, MKX, MSI1, NECTIN3, NPW, NR3C1, PDE4B, PDP1, PLA2G4A, PPP1R9A, RAB12, RAB38, RBPMS2, RRAGD, SCARA3, SCG2, SELENOM, SMARCA1, TBC1D9, TMEM200A, UBE2E2, WNT16, ZNF385B
Column: 170289.f1.pdf-520-SMARCD3

Genes (46): AGR3, ALDH1A3, ARHGAP29, CD164L2, CEL, CIB2, DEGS2, DKK1, DNAAF3, F7, FOXA1, GAD1, GAR1, GNLY, GRM8, GTSF1, GZMA, HOXA3, HOXC6, KRT23, LILRA3, LYPD5, MTCL2, MYRF, NODAL, NOS2, NOX1, NUDT6, NXF3, PBK, PCDH7, PFKP, PIWIL1, PKLR, PLA2G12B, PLA2G3, PLAC8, POFUT1, PON3, PPP2R2C, SEMG1, SLC22A11, TFAP2A, TNFSF9, TRIM7, TUBA1A
Column: 170289.f1.pdf-521-MAGEB2

Genes (31): AKR1B1, AKR1C4, BNIP3, C6orf15, CEL, CHST11, CHST15, COL6A1, F7, FERMT2, GAS2, GRM8, HOXA3, KCNG3, KRT23, KRT6B, MAP1B, MT1G, NKD1, NODAL, NOX1, PAH, PCP4, PIWIL1, PKLR, PLA2G12B, PON3, PPP2R2C, RERGL, SLC22A11, UMODL1
Column: 170289.f1.pdf-522-PAH

Genes (46): A1CF, ABLIM2, AHRR, ARHGAP4, ARHGEF10, ATP2A3, BNIP3, CERS4, CFAP20DC, CLDN15, CLIP4, COL6A2, CPPED1, EMP3, EPHB2, ESF1, ESPN, FGF9, GRIN2B, GRK5, HLA-DPB1, HSPA12A, KCNAB2, LNP1, MAOA, MUC1, NOS3, ODAD2, PDE4A, PLIN2, PTPRN2, PTPRS, RASSF2, SERPINI1, SESN3, SLC39A5, SSTR1, SYDE1, SYT1, TM4SF19, TTYH2, WASF3, ZNF114, ZNF134, ZNF512, ZNF75A
Column: 170289.f1.pdf-523-PRF1

Genes (43): AADAT, ABCB6, ARAP3, ATN1, B4GALNT1, B4GALNT4, CAPN6, CKB, CKMT1B, DNAAF9, DPYSL4, DRC12, DST, FHL1, FRMD4A, GCNT2, HDAC4, HMGA2, HSD11B2, IFRD1, ITPRIPL1, KLF2, MACC1, MCC, MSRB3, MYT1, NAV2, NLRP1, OBSL1, OLFM1, PCLO, PEAR1, RAC2, RGPD1, RSPH14, SMO, SNAI1, SYTL3, TMEM45A, TYW2, UNC13A, ZDBF2, ZFAND4
Column: 170289.f1.pdf-524-PRPS2

Genes (45): ABHD8, ANKRD53, BHLHE40, CBS, CLGN, CPEB4, CUZD1, DCP1B, DLG4, DNM3, DUSP9, EVX1, FAM131C, FAM167A, FARSB, FGF3, GSDME, IL6R, IRX4, ITGA7, JAKMIP3, KCTD14, KIF5A, L3MBTL3, LAYN, LEPR, MDK, MMP14, NEIL1, PGM5, PTMS, SACK1F, SEMA6A, STX6, TET1, TLR1, TNXB, TPRG1, TRPV6, USH1C, VWA5A, ZBTB40, ZNF512B, ZNF680, ZSCAN31
Column: 170289.f1.pdf-525-NIN

Genes (44): ADAMTS7, AHI1, AMER2, ANKRD10, AP3B2, ARID3A, ASCL5, CADPS2, CLN5, DRC9, ELOB, ELP5, ENOX1, FBXL14, FBXO17, FLNC, KIF21B, KLHDC8B, L1CAM, LOC102724197, LTK, MDFI, MED10, NBEA, NBPF3, NES, NMNAT3, NXPH4, PANX2, PER3, PHEX, PREX1, PTPRE, SCAMP5, SIGLEC6, SLC15A1, SPSB4, TBXAS1, TMED6, TRAM2, TRIM9, VPS53, ZMAT3, ZNF273
Column: 170289.f1.pdf-526-THEM5

Genes (41): ADSL, ARHGEF25, ARL4A, BORCS7, CDADC1, CES3, CFAP65, CLCN5, COL5A3, CYB5B, DAB2, ECHDC2, FBXO27, GBGT1, GPNMB, HAPLN2, IFI27L2, IRX3, LCE1C, MROH7, MSRB1, NAXD, NELL2, NUDT12, PIR, PNPLA3, RASA4, RTN1, SEC14L4, SEC31A, SLX4IP, SMN1, SOX18, SSBP3, TERF2, TMEFF1, TSPYL2, TXNL4B, ZBTB46, ZEB1, ZNF350
Column: 170289.f1.pdf-527-FOXA3

Genes (47): ALDH1A2, ANKEF1, ARFGEF3, ARHGAP20, ARHGAP35, ARID5B, BBS10, CISD1, COA1, CSNK2A1, DIS3, EPHB4, EXPH5, FGFR3, GIT2, GPHA2, HK1, IKZF1, LYNX1, MMP17, MTRR, MYO1D, NOTCH1, NUFIP1, OAZ3, P2RX7, PDZD7, PIBF1, PLCG2, QTGAL, RALGPS2, RNASE1, RPS10, RSRC1, SCARB2, SDC3, SEC22B, SETD9, SLC22A1, SPINT1, SRD5A1, TICRR, TMEM63C, TMEM91, VGLL4, ZNF124, ZNF569
Column: 170289.f1.pdf-528-ITGB4

Genes (44): ARHGEF17, ATP11B, B4GALT1, CCDC186, CFAP44, CHD2, COL24A1, DCPS, DENND3, DYNC2H1, ELL3, FHIP1A, FOSL2, GDE1, HSD17B7, HSH2D, IFI27L1, LAMA3, LCA5, LCOR, MAK, MAP2K1, MUC4, NR2F2, P4HA2, PDK4, PKN2, PKP4, RNF180, ROCK1, RTKN2, SACK1H, SHROOM3, SLC71A2, STK17B, TMEM170B, TNFRSF12A, TSPAN13, TTC17, USP34, USP53, VEGFA, VPS13C, ZFYVE19
Column: 170289.f1.pdf-529-RNF19B

Genes (45): ABL1, ADRB1, APPL2, ATR, C17orf67, C1orf21, CNTRL, COBLL1, DHRS9, DUSP8, FARP1, FBXO32, FLT3LG, GAP43, GPR160, GRHL2, H2AC18, HOXA3, IL15RA, IRF6, ITGB8, LIMS3, LMO4, LYSMD2, MPZL2, MTHFD2L, PDLIM1, PIAS3, PLAUR, PNCK, PRKD3, RARG, RASGRF2, SATB1, SDHAF4, SGMS2, SH3RF2, SH3YL1, SLCO5A1, TIGD2, TLE4, TTC6, WLS, XDH, ZBED5
Column: 170289.f1.pdf-530-C16orf75

Genes (40): CABP1, CD55, CDK4, CHRM2, EIF4EBP2, ESAM, ETV7, FAM107B, FAM13A, FAS, FGD4, FGFR2, FOXP1, GLS2, GNE, HMGA1, KIAA1217, LZTS1, MAL2, NIBAN1, NPNT, NTN4, PAPSS2, PLEKHG1, PUM3, RASEF, SAMD12, SAMD4A, SERTAD4, SGPP2, SMIM7, STAP2, SYDE2, TESC, TJP2, TLR3, TNFRSF11A, TRPS1, ZNF230, ZNF776
Column: 170289.f1.pdf-531-EHD2

Genes (46): ABAT, ABCA5, ACOX3, ANKRD42, ATP10D, BHLHE40, BIK, CADPS2, CCDC146, CDADC1, CNKSR3, CPSF2, CRACD, CYP1B1, CYP4V2, DIPK1A, DNHD1, DRC9, DTNB, EPHX2, FAM120B, FMNL2, FUT8, GLS2, HACE1, HDDC2, HIPK2, HSPA4L, IFT27, IL27RA, ITPR1, JAG1, LYN, MID1, MLXIPL, NT5M, PGAP4, PLS3, RSPH14, SACK1F, SAT2, SMIM7, STX6, TCEAL2, UGT1A1, ZFP14
Column: 170289.f1.pdf-532-CDK4

Genes (41): ACOT9, ACSL3, AHI1, APOO, BBS9, BORCS5, C1orf226, CGGBP1, COBL, ETFDH, EXD2, FBXW2, GBE1, ITM2C, KLHL15, MAPRE2, MRPL18, MTERF4, MYC, NFYB, NIN, OR4N4, PCSK5, PIGH, POLR3F, PRODH, PRPS2, RBKS, RSL1D1, SAT1, SH2B2, SH3BGR, SLC2A4, SMN1, SPATA7, TBXAS1, UFSP2, USP13, ZBTB47, ZCCHC7, ZNF557
Column: 170289.f1.pdf-533-MSI2

Genes (45): ACOT7, AP4S1, ASTN2, ATG4A, BBS10, C12orf57, CDC42EP1, CNGB1, COPZ1, DENND1A, DTD2, EIF3L, EIF4B, FARP2, FH, H3C8, H4C2, HIGD1A, HSD17B11, JKAMP, LIN52, MAFB, MAGOH, MEGF9, MIEF1, MR1, MRPL34, NGDN, PAIP2B, PDSS2, PRDX4, RMND1, RNF130, RPGR, SMARCE1, STXBP1, TDP1, TLE3, TMEM242, TMTC4, TNRC6B, VDAC1, ZFHX2, ZNF18, ZNF318
Column: 170289.f1.pdf-534-MID1IP1

Genes (42): ACAD10, ARID1B, C1QBP, CD53, CD5L, CD8A, CDK7, CDS2, CMC1, CNTROB, CPE, E2F2, EHBP1L1, FCAR, FCER1G, FXYD1, GLP1R, GRINA, GRPEL1, H1-6, IL1B, IMPDH2, JMJD6, LASP1, MICALL1, MOXD1, MRM3, MVB12A, NMRK2, PDXP, PKLR, PLA2G2D, RASL11B, RBM26, SF3B5, SLC75A1, TIAM1, TIMM44, TMEM268, TTLL3, UQCRC1, ZFYVE1
Column: 170289.f1.pdf-535-ACO2

Genes (44): ADPRH, AIM2, C8A, CACNA1A, CARD14, CFAP45, CMKLR1, CTSW, CX3CL1, CYP4A11, DAO, DENND1C, EOLA2, ERGIC3, ETS1, FAM3A, FBN1, GJB4, GPR161, ITGA10, JAK3, LMOD1, LRP4, MMP13, NAPRT, NDN, NOS1, NRG1, OR2S2, ORAI2, PAK3, PAX6, PDGFA, PLIN4, PRLR, RASSF4, RASSF7, RGSL1, RNH1, SCGN, SORBS1, STC1, TCF4, ZNF460
Column: 170289.f1.pdf-536-SIGLEC7

Genes (45): ACRV1, ACTG2, ADGRA2, AKT1S1, CTAG1A, CTSD, CXCR3, DCN, ERG, GLIPR1, GON4L, GPRC5C, HBG1, HCLS1, IQCE, IRAK1, ITGA3, KMT2A, LPP, MDM2, MEF2C, MLLT6, MOB3C, MROH1, MYL4, NHERF2, PDGFRA, PDGFRL, PGK2, PHLDA3, PRB4, PSG9, RBM5, RTL10, SFXN5, SLC10A1, SLC25A4, SMIM14, SP140, SPIN2A, SULF1, TINAGL1, TMEM184A, TNFRSF21, WDR1
Column: 170289.f1.pdf-537-TEAD3

Genes (48): ABLIM3, ADGRL1, AGRN, ARHGEF28, ATP10B, ATP6V1B1, BASP1, CA9, CDH11, CDHR5, CSNK1G1, CTNNB1, DMBX1, DNM1, ETV7, FAP, FLRT2, GATA2, HLA-DRB1, HNF1B, ITM2A, KLHDC10, KLHL35, LGALS9, LRG1, NECTIN1, NLRC5, PCSK6, PLEKHA4, PPFIBP1, PRKD2, PTGS2, PTPRH, RHBDF1, RXRA, SERPINE1, SERPINF1, SPPL2B, SRCAP, SSH3, TMEM106A, TNNI2, TRIM56, TRPS1, TYMP, VRTN, WNT10A, ZCCHC24
Column: 170289.f1.pdf-538-UNC93B1

Genes (47): AJUBA, ARFGEF3, C6orf118, CAB39L, CCL20, CCNE2, CD1A, CDC123, COL10A1, COL1A1, COL1A2, CXCL8, DHRS9, ENOSF1, ENPEP, FAM3D, GZMB, HKDC1, IFI27, IFI6, IGFBPL1, INHBA, IPO9, KRT23, LGALS9C, MMP12, MMP7, MMRN2, MSMB, MYC, NFE2L3, NUDCD1, OLFML2B, PLA1A, PLA2G7, PRH2, RAB7B, SFRP4, SIM2, SPP1, TBL1X, TCERG1, TCIM, TGFBI, TRIM29, UBE3A, UPK3A
Column: 170289.f1.pdf-539-C6orf145

Genes (47): AADAT, ABHD11, ALDH1B1, AMACR, APOL6, ARHGAP8, AXIN2, B4GALT6, C8orf33, CDHR1, CFAP263, CFTR, CXADR, CYP2S1, DDX31, EFNA3, EXPH5, FASTKD4, FOXA2, GGH, IYD, L2HGDH, MACROD1, MEST, NETO2, NMNAT3, NPIPB3, PHF14, POF1B, PPM1H, PRMT3, PUS7, RAB40B, RHEB, RNF43, SERF1A, TCERG1, TMEM201, TOP1MT, URI1, UTP4, WNK4, ZKSCAN1, ZNF703, ZNF704, ZNF777, ZNRF3
Column: 170289.f1.pdf-540-LOC728448

Genes (45): AMACR, ARHGAP8, AXIN2, B4GALT6, BTN3A3, CARD16, CCR2, CD40, CDHR1, CFAP263, CFTR, CIITA, CRELD2, CTSC, CYP2S1, CYSLTR1, DDX31, EFNA3, FOXA2, GBP2, HLA-DMA, HLA-DPA1, HLA-DRB1, IGLL5, KCND3, LOC728392, LST1, NLRC5, NPIPB3, PARP9, PSMB9, RASA4, RHEB, RNF43, SAMD9L, SFMBT2, STAT1, TMEM201, TOP1MT, UBE2L6, URI1, XCR1, ZNF703, ZNF777, ZNRF3
Column: 170289.f1.pdf-541-HLA-DRA

Genes (47): AADAT, ABHD11, ALDH1B1, APOL6, BTN3A3, C8orf33, CARD16, CCR2, CD40, CIITA, CRELD2, CTSC, CXADR, CYSLTR1, EXPH5, FASTKD4, GBP2, GGH, HLA-DPA1, HLA-DRA, HLA-DRB1, IGLL5, IYD, L2HGDH, LOC728392, LST1, MACROD1, MEST, NETO2, NLRC5, PARP9, PHF14, POF1B, PPM1H, PRMT3, PSMB9, PUS7, RAB40B, RASA4, SERF1A, STAT1, UBE2L6, UTP4, WNK4, XCR1, ZKSCAN1, ZNF704
Column: 170289.f1.pdf-542-NMNAT3

Genes (48): AMACR, AMT, AXIN2, CALD1, CAMKK2, CBX3, CCDC59, CHRM3, DHRS12, DST, ENO1, GOLT1B, GUCA2A, HLA-DMA, KCND3, KCNE3, KIF11, KIF15, KRT23, LONP1, LPAR1, MBTD1, MFAP2, MGLL, MTA2, MTERF3, MUC20, NUDT7, NUP107, NUP205, OIP5, PLAGL2, PROSER2, RAP2A, RIPK2, RUVBL1, RUVBL2, SAMD9L, SEMA5A, SET, SHROOM4, SLC26A3, SPIRE2, STT3A, SYNJ2, TIMELESS, TOB1, TXNDC9
Column: 170289.f1.pdf-543-SFMBT2

Genes (49): BMAL2, CAD, CBFB, CCL4, CDC42EP1, COL15A1, CTSK, EPPK1, FANCG, FANCL, FUT8, GINS2, GTF2IRD1, GZMB, HS2ST1, JAG2, KCNRG, KIF20A, KIF2C, MICB, MMP11, MRPS17, MYL9, NCAPG2, NFE2L3, NOP56, NUCB2, NUP37, NUP85, OAS3, PITX1, POLR1D, PSAT1, RAB15, RBM28, RFC5, RPL22L1, SFRP4, SLC25A32, SMCHD1, SORD, SPOCK1, SULF1, TAGLN, TMEM158, TPM2, WDR43, WNT5A, ZWILCH
Column: 170289.f1.pdf-544-IGHG1

Genes (49): AHCY, ASPHD2, BOP1, CCNA2, CDC25B, CDC6, CEP55, COL11A1, COL6A1, CXCL9, ECT2, EIF5A, F12, FEN1, FOXM1, GAS1, GBP1, GINS1, GREM1, HILPDA, HNRNPL, ICAM1, INTS13, KIF4A, LGR5, LMNB2, MCM4, MCM7, MFAP5, MIF, MMP1, MMP3, NT5DC2, NUTF2, PBK, PMAIP1, PSMG1, RFC3, SHMT2, SLC7A5, SOD2, STAT1, TACSTD2, TEAD4, TMEM97, TNC, TRIP13, UBE2L6, VARS1
Column: 170289.f1.pdf-545-CSE1L

Genes (47): AADAT, ABHD11, ACTG2, ALDH1B1, AMACR, ARHGAP8, AXIN2, B4GALT6, C8orf33, CDHR1, CFAP263, CFTR, CXCL1, CXCL10, CXCL3, CYP2S1, DDX31, EFNA3, EXPH5, FOXA2, GGH, IYD, L2HGDH, MACROD1, MEST, MMP12, NETO2, NMNAT3, NPIPB3, PHF14, POF1B, PPM1H, PRMT3, PUS7, RAB40B, RHEB, RNF43, SPP1, SRSF6, TMEM201, TOP1MT, URI1, UTP4, WNK4, ZNF703, ZNF777, ZNRF3
Column: 170289.f1.pdf-546-IFITM1

Genes (47): ADAMTS4, APOL6, BTN3A3, C4BPB, CARD16, CCN1, CCR2, CD40, CIITA, CRELD2, CTSC, CXADR, CXCL1, CXCL2, CYSLTR1, EGR1, EGR2, FASTKD4, FOS, GBP2, HLA-DMA, HLA-DPA1, HLA-DRA, HLA-DRB1, IGLL5, KCND3, LOC728392, LST1, NLRC5, NOS2, NR4A2, PARP9, PSMB9, RASA4, REG1A, REG4, RGS1, SAMD9L, SERF1A, SFMBT2, SOCS3, SPINK4, STAT1, UBE2L6, XCR1, ZC3H12A, ZNF704
Column: 170289.f1.pdf-547-ZKSCAN1

Genes (47): AOC3, APOL2, AREG, B3GNT7, C2, CAPN13, CASP5, CCL4, CRYBA2, CXCL12, DUSP1, EFEMP1, ERO1A, ERRFI1, FN1, FRAS1, GBP1, GBP4, GCG, HK2, IER3, IGFBP2, IL1R2, ISG20, ISX, JUNB, KLF2, LGALS2, LRRN2, MAFF, NAMPT, NCOA7, NFKBIZ, PFKFB3, PHLDA1, PSMB9, PTN, PYY, RTEL1, SLC37A2, SLC60A1, SOSTDC1, SPON1, TAP1, TMEM98, TPH1, TYMP
Column: 170289.f1.pdf-548-CFB

Genes (41): ANGPT1, ARHGEF28, ATP2C2, ATPSCKMT, BRCA1, CDCA7, CDKN2C, CEP126, CFH, CHD3, CLDN8, CREBZF, DSCAML1, FMN2, HELLS, HOXD10, HOXD11, HOXD13, IFT80, INSL5, KANSL1L, MMRN2, MYO19, NOC2L, NSD2, PDCD6, PLXND1, POLR2J2, PRKDC, PTGR3, PTK2, RASSF10, RBM15, SRSF4, SST, TNNC1, TTR, UQCC1, WASF3, ZNF160, ZNF207
Column: 170289.f1.pdf-549-NTRK2

Genes (46): ALAS1, ALDH7A1, AMOTL2, ARL8B, ATP6V0E1, CDV3, CFLAR, CHD9, DNAJB1, EML4, HLA-F, IER5, IFNAR2, JMJD6, JPT1, KLF10, LHFPL2, MAP1LC3B, MPHOSPH9, NDFIP2, OSBPL3, PATZ1, PDE12, PEAK1, PERP, PHKA2, PPP2CB, RAP2B, RBBP4, RHPN2, RNF7, RSKR, S100A11, SBDS, SELENOK, SERTAD1, SLC25A25, SRSF4, SZT2, TRIM15, TTC23, USP13, WDR90, XPO1, ZBTB44, ZNF248
Column: 170289.f1.pdf-550-NF1

Genes (48): ANXA3, AREG, C6orf132, CCDC51, CD47, CLDN4, CLIC5, CPEB2, DPH3, DUSP10, EPB41L5, ERRFI1, EZR, FGD6, FOXN2, GJB3, GLS, H2BC12, HCCS, HIGD1A, KLF4, LAMB3, LGALS8, LMO7, MDFI, MTHFSD, MXD1, NABP1, NAMPT, NFKBIB, NFKBIE, OCLN, PIM1, PLCXD2, RAB22A, RALA, RND3, SEMA7A, SERTAD2, SFN, STK17A, TAGAP, TAP1, TIPARP, TNFSF9, TPM4, TPMT, ZNF165
Column: 170289.f1.pdf-551-ARL5B

Genes (45): ADIRF, BIRC3, CDA, CHMP2B, CLDN23, CXCL16, DDA1, DUSP5, EDN1, EMP1, FOSL1, GADD45A, GAN, GPRC5A, H2AC18, H2BC12L, H2BC5, H2BC9, ID2, IFRD1, IL23A, IL32, KLF6, LAMC2, MAFF, MAP7, MAPK13, MEAK7, NCEH1, NFKBIA, PLAUR, PMAIP1, PPP1R15A, PTBP3, RAB3IP, RAB9A, RHOF, RNASET2, TICAM1, TM4SF1, TNFAIP3, TUBB2A, USP53, WWP1, ZFAND2A
Column: 170289.f1.pdf-552-LOC10050697

Genes (45): ABI2, ADAMTSL5, ANXA4, BAZ2B, CCDC127, CYP2R1, DGKD, DYRK3, EXT1, GAPDH, GUSB, KIF21A, MPRIP, MPV17, MRPS35, NECTIN2, NPR2, NTAN1, OCIAD2, PHIP, PNMA1, PPIG, RBMS2, RGS10, RIC8A, RNF141, RPL5, RPS24, SDF4, SEC22C, SLC25A5, SLC35E1, SMIM3, SPARC, SYK, TARDBP, TCEAL3, TMEM41B, TNFAIP1, TRMT13, VKORC1, ZBTB4, ZNF165, ZNF721, ZNF800
Column: 170289.f1.pdf-553-PPFIBP2

Genes (45): ACTA2, ACTN1, ANXA9, APOA1, APOA2, APOB, APOH, APOM, BEX3, CCN1, CDK19, COL1A2, DEGS1, DENND5A, DHRS2, DIO1, DKK3, DMKN, DNASE1, FAM20C, FBXO2, FOLR1, GABARAPL1, GSDME, HAVCR1, HSPB2, ITPRIP, KISS1R, LGALS1, LRP2, MSN, MYADM, NINJ1, PELO, RBP4, REEP6, SLC46A1, SOAT2, SPAG4, TET1, TMEM52B, TMEM92, TNNT1, VASN, VIM
Column: 170289.f1.pdf-554-TPM1

Genes (42): AIG1, ASGR1, CHCHD5, CHKA, CLTRN, DBP, DLX4, DNAH14, F7, FAM117A, FAM169A, GET4, GGT1, HSD17B12, IGF2BP1, KMT5B, LIMS3, LPCAT2, LRP5, MSX2, NAGS, P2RX4, PAK6, PALM3, PECR, PEX13, PRODH, RAB11FIP4, RHOF, SERPINA5, SH3TC1, SLC30A1, SLC6A8, SLCO2B1, SOX30, SYTL1, TEX19, TFF2, TGFBR3, TM7SF2, TNNC1, ZNF488
Column: 170289.f1.pdf-555-GATA3

Genes (44): ACVR2B, ANKHD1, ARHGEF26, CA11, CEP57, CNNM3, CREG2, CSTF1, DHCR7, DIPK1B, EGFR, FAM184B, GID8, GLS2, GNAL, HOGA1, HOXC13, JADE2, KLHL24, LHX2, LIAS, MBIP, MEF2A, MRPL21, NEURL2, PPFIA1, RAB6B, RDM1, RHBG, RYR1, SCAND1, SERPINA4, SKIDA1, SLC37A4, STX3, TFAM, TFDP2, TMEM160, TMEM18, TMEM38B, TMEM86B, XTBD1, ZNF236, ZNF638
Column: 170289.f1.pdf-556-TRMT2B

Genes (45): ADAMTS10, AMMECR1, ANKRD16, BTBD7, CCDC149, CD47, CDK5RAP2, CSNK1G1, CUX1, DENND5B, DORIP1, FAM120A, FOXRED2, GIPC1, GSPT1, KATNBL1, LPP, MBD1, MBD2, MYO10, NRBP2, OSBPL10, PTMA, RFK, RPL37A, RWDD4, RXRA, S100PBP, SAMD9, SMAD2, SOHLH1, SPCS3, SRSF5, SSBP3, STRN3, SUSD4, TCF25, TIMM17A, TMEM181, TMPRSS6, UBQLN1, UHRF2, ZMPSTE24, ZNF438, ZNF614
Column: 170289.f1.pdf-557-SLC2A4RG

Genes (49): AHI1, AK3, ALCAM, ANAPC4, BTN3A3, C3orf70, CADPS2, CELF2, CIMAP1B, CRYBG3, CTTNBP2NL, ETS1, FAS, FIG4, GALNT1, GNAQ, GPATCH4, HLA-DPA1, HRH1, IKBKB, IQGAP1, LRRFIP1, LXN, LYST, MYCBP2, NAV2, NFIB, NIPAL2, OXCT1, PHF11, PIK3C3, PRKACB, PSD3, PTAR1, RABGAP1L, RAC2, RCBTB2, RNF135, RUNX1, SEMA5A, SPATA18, STAMBPL1, TAP1, TUSC1, VPS13B, ZBTB20, ZDHHC2, ZDHHC21, ZNF420
Column: 170289.f1.pdf-558-TRIM38

Genes (45): ADAMDEC1, BOD1, CCL11, CEACAM7, CLCA1, COLQ, CPA3, CXCL14, DHRS9, ENAM, FN3K, FRZB, FXYD3, GCG, GPR15LG, GTF2B, HLA-C, HSD11B2, IFT22, IGL, IGLL1, KLF4, LRRC19, MALT1, MEP1A, MUC2, MUC4, MYLK, NR4A2, PADI2, PDGFRA, PIGR, PIM2, PLA2G2A, PTGER4, PYCR2, REP15, RHNO1, RIPK1, RPP25L, SLC26A3, SPON1, TFF3, TNFRSF17, TSPAN1
Column: 170289.f1.pdf-559-COL3A1

Genes (47): AGT, ALDOB, APOA2, AQP3, ARL4A, BDKRB2, C4BPA, CD79A, CFB, CFHR1, CNN1, CTSK, ETHE1, FGF7, FKBP1A, FMO3, FRYL, GC, GOLM1, GSN, IL1R2, KCNMB1, MS4A4A, MYL9, PAH, PARP10, PLG, PLIN2, POU2AF1, RCAN2, SAA2, SAMD9, SCNN1A, SDK1, SETBP1, SIAE, ST3GAL2, ST6GALNAC6, TAP2, TF, TGM4, TIMP1, TOMM40, TPPP3, TPSAB1, TTR, VWA5A
Column: 170289.f1.pdf-560-SELENBP1

Genes (47): ACLY, APCDD1, ATP6V1F, BRK1, BUD31, CFLAR, CLEC4D, COPS9, CSNK1A1, DDX3X, DNAJB6, DYNC1LI2, EEF1D, EIF1, EIF3E, EIF4A1, HSP90AB1, ISCU, JAK1, KDM5D, MCL1, MPRIP, MZT2A, MZT2B, PFDN5, POLR2L, PRICKLE4, PSMB1, PSMB6, PTMA, REEP5, RPS4Y1, RPS4Y2, SLC2A3, SMNDC1, SRRM1, SRSF3, SUB1, TBCB, TPST2, TRIR, TRMT112, UBXN6, YTHDC1, YWHAQ, ZC3H11A, ZNF410
Column: 170289.f1.pdf-561-IFI44

Genes (45): ADD1, ARLN, ATP6V1G2, BEX3, BRD3, BTG3, C1orf52, CIAPIN1, CNKSR3, CNOT2, COMMD6, EIF2S2, ELOVL5, H3-3B, HK1, HNRNPC, HNRNPH1, IRF2BPL, KAT6A, KRT5, MACF1, MRPS10, MSL1, NEDD8, POM121, PSMB4, PSME4, RBP1, RBPJ, RNASEH1, RNF13, RSL24D1, SCAND1, SEC62, SETD2, SETD5, SLC2A14, SPCS3, SRRM2, TGFBR2, TMEM47, UBE3A, WAC, WTAP, ZFAND5
Column: 170289.f1.pdf-562-DYNLRB1

Genes (47): AFF4, ANKRD10, ARHGAP1, ATRX, BRD4, BUD23, C11orf58, CCNL1, CHMP4A, CORO1C, CTSB, DCTD, DIMT1, DNAJC2, DUSP6, EPDR1, FAM120B, GYG1, HERC1, HSP90AA1, KPNA4, MEAF6, MGAT1, MID1, MRPL20, MSX1, NELFE, NFATC2IP, PARL, PEA15, PHC3, POLR1H, PRF1, PSMD4, PTPN11, RABGAP1, RABGGTB, RAD23A, RBM5, SERINC3, SIK3, SLC35E1, SOAT1, STUB1, SYNCRIP, UBP1, VIM
Column: 170289.f1.pdf-563-PICALM

Genes (48): AAK1, ABAT, ABL1, ARPP19, C2orf69, CADPS2, CST1, DDX10, DPM1, DSE, DTNBP1, EIF1B, ETF1, GAL, GAPVD1, GATAD2A, GNL3, HIPK2, HIPK3, IGFBP3, INO80C, KCTD20, LUC7L2, LYRM1, MAP3K4, MCM3AP, MICOS13, MUC2, MUC4, NME4, NOP2, OGT, PEF1, PHF2, PIEZO1, PITPNB, PTOV1, RALGDS, RBFOX2, SMC5, SYNJ2, TCEAL3, TDG, TLNRD1, TUBGCP2, UTP11, WASF3, WSB1
Column: 170289.f1.pdf-564-PEBP1

Genes (49): ABHD12B, ACTN1, AGFG1, AIDA, ARPC5L, CARS1, CD44, CHST11, COPRS, CST7, DAZAP1, DDX18, ESYT2, FERMT2, FLOT1, GLI3, GPATCH4, GSPT1, GTPBP4, GUK1, JMY, LRRC58, MLXIPL, MPV17, NFX1, PCDHGA1, PKIG, PMP22, PRRC2C, RAI1, RBM39, RC3H1, RRAGD, SEC22C, SF1, SF3B4, SLC16A6, SLC25A14, SOD3, SRSF5, SSH1, TMED9, TNPO1, TUBB3, USP48, WDR5, YJU2B, YTHDF1, ZPR1
Column: 170289.f1.pdf-565-ITPA

Genes (43): ATG101, BRD8, CAPRIN2, CAPZB, CDC42SE1, CDK11A, CLASRP, CNPY2, CUEDC2, DCTN6, DNM1L, EIF5B, EXOC3, GJC1, H1-10, HDGFL3, IDS, LEF1, MAP7D2, MRFAP1, MTCH1, NENF, NGRN, OAZ2, PFDN2, PURB, RBMS1, RFNG, RTF2, SEC16A, SMAD5, SNRPB2, SREK1IP1, TAF1D, TCF25, TFE3, TNRC18, UBQLN2, USP14, VKORC1, WNT5A, YPEL5, ZNF451
Column: 170289.f1.pdf-566-TNFAIP8L1

Genes (49): ABCE1, ADPGK, AHSA1, ASB4, ATF5, ATP13A3, ATP8B2, B3GNT6, CCNL2, CERS5, CIRBP, CSRP2, CTSL, CWH43, DCTN3, DDX21, DDX27, FOXP2, HNRNPUL1, HRAS, IRAG2, KCNMA1, LIMS3, LRRN4, MAP1B, MAPKAPK2, MMP28, MYADM, NAA15, NCOR2, NMD3, NTAQ1, NXF1, PELO, PER2, PKD1, PUM3, RAB28, SAR1A, SCGB2A1, SELENOW, SOCS2, SRSF11, TNFRSF1B, TSSC4, UBAP2, UBR4, VCPKMT, ZAP70
Column: 170289.f1.pdf-567-UBE2F

Genes (47): ADGRA2, ANO5, BHLHE40, BPGM, C4orf46, CDC34, CDC37L1, CHST5, CIBAR1, DCAF16, EPHX2, ERGIC1, FN1, GDI1, GJA3, HEG1, ID2, L1CAM, LHFPL6, MAFK, MARK3, MCFD2, NUB1, PASD1, PDE4A, PIP5K1A, PLAGL1, PNPLA8, PPFIBP1, QKI, RAB24, RAB31, RGPD4, RNF8, RUNX3, SAMD8, SERTAD4, SORBS1, SPDEF, STC2, TIMM23, TRIM33, TRPV2, UBE2H, UBE2R2, UGCG, ZCRB1
Column: 170289.f1.pdf-568-UBE2G2

Genes (45): ACOT11, BRD2, CACHD1, CADM1, CCDC12, CCDC146, CD109, CD1D, CKMT2, DKK3, FADS1, FAM131A, FAM89B, FGFR1, FOXL2, GXYLT2, HOXC10, HYCC1, IL27RA, IQCJ-SCHIP1, ISG20L2, KLF9, MAN1C1, MAT2A, MSANTD3, MSRB2, MYO5A, NID1, NSMF, NTRK2, OLFM1, PHC2, PNMA2, PPP1R14C, RPF2, RSRC2, SACK1F, SAFB2, SAT2, SCIN, SPINK4, STMN3, TIMP3, ZG16, ZNF639
Column: 170289.f1.pdf-569-KHSRP

Genes (44): ALDH1A1, ASAP3, BIK, CA4, CACNB2, CEACAM7, CLCA4, CRACD, CREB3L1, DDX47, DNHD1, DQX1, ELF2, FABP1, FABP3, FAXC, FHOD3, FKBP1B, FOXA1, GGA1, HACE1, HGD, HMGCS2, ITM2A, KCNK10, KDM6B, LYN, NFE2, NOD2, NR3C2, OSBPL6, P2RX5, PPP1R9A, RAB27B, RBM20, SHROOM2, SYT17, TMSB15B, TPBG, USP42, WNT6, WWTR1, ZBTB7C, ZEB1
Column: 170289.f1.pdf-570-DTNB

Genes (47): B3GALT5, BCL2L15, BLVRA, C7, CBFA2T3, CCNJL, CFAP36, CPSF2, CXCL12, DOCK8, DPF3, ERN2, FAM43A, FARSB, FGF20, GBA3, GLIS3, GPR155, GRAMD2B, HP1BP3, HPGDS, IFT27, ITPR1, KLF4, LAMA1, LHX6, MDFIC, MOGAT2, MT1F, MT1G, NR3C1, OR51I1, PHF13, PLCL2, PLS3, POU2AF3, PPP1R36, RAB39B, RYBP, SIX1, SLC16A2, SPATA18, TAF15, TCEAL2, TSPAN2, ZFP14, ZNF420
Column: 170289.f1.pdf-571-IQCG

Genes (47): ABCA8, ABCC5, ACOX3, ACTG2, AKAP19, ANKRD42, AQP8, CEP295, CFL2, CHP2, CSDE1, CYP4V2, DENND1B, DIPK1A, DNAAF9, EFHC2, EPHA4, FMNL2, FRMD3, GBE1, GOLM1, HDDC2, ITGA7, ITPRIPL1, JAG1, KLF7, LYVE1, MATN2, MCTP2, MS4A12, MSI2, NR5A2, NT5M, OSBPL3, PRKAA2, RNF125, RSPH14, SIDT1, SLC16A7, SLC9A2, STX6, TENM2, TIAM1, TNFRSF11A, TPH1, VILL, VSTM2A
Column: 170289.f1.pdf-572-PSMG4

Genes (44): AFAP1L1, ANG, ARMCX4, BBS9, BEX4, CCL28, CDK15, CGGBP1, CRTAP, FAS, FYB1, GNE, INTS6L, JAZF1, KLK1, KSR2, LCK, LXN, MAPK10, MCOLN2, MYL9, NIN, NRG2, NRP2, OR4N4, OXGR1, PAGR1, PARVA, PDLIM3, PRODH, PTPRN2, RAB27A, RBP7, SIAE, SLC26A2, SLC2A4, SLC4A4, SSTR1, TEP1, TEX9, TFCP2L1, TOX, TRPM6, ZBTB47
Column: 170289.f1.pdf-573-DEGS2

Genes (45): ACOT9, ACVRL1, ADH6, ANGPTL1, ASPA, BCAR3, C1orf21, CAPN13, CARD16, CCDC68, CLEC3B, CXCL14, DST, EBF1, EFNB3, EHF, GPR27, HLA-DQB1, HNRNPD, KCTD1, MAPRE2, MTERF4, NMNAT3, PAFAH2, PALM2AKAP2, PHF7, PNISR, PRPS2, QSOX1, RAB26, RUNX2, SAT1, SH3BGR, SMIM14, SMN1, SPECC1, STYK1, SYTL2, TBXAS1, TCEA3, TEX11, TTLL5, UBQLN4, USP13, XPO7
Column: 170289.f1.pdf-574-LOC10021654

Genes (44): ADAMTS8, AHI1, AKAP10, ARMC8, ATP8B1, BBIP1, BORCS5, C1orf226, CAPN5, CDC42SE2, CDH13, CLMN, COBL, DMXL2, EHHADH, ELAPOR1, ENOSF1, EXD2, FAM149A, FBLN1, FRMD4B, GPR143, LIMA1, MAOA, MGLL, MIA, MIS18BP1, MYC, NAB1, PGAP1, PTPN21, RAP1GAP, REG4, RGL1, RNFT1, SAMD13, SBF2, SLC44A1, TDP2, TNFRSF19, TPSG1, TRAPPC10, UGT1A8, VPS26A
Column: 170289.f1.pdf-575-CCDC88A

Genes (41): ACACB, ACKR1, ADH1B, AKR1B10, ALDH6A1, ATOSA, C2orf72, CHD9, CMAS, FBXW2, GNAQ, GSTM2, INTS10, KIF13A, KLHL15, LEAP2, LMLN, PCSK5, PGCKA1, PIGH, PLEKHH1, PPP1R12B, RBKS, RECK, SCAPER, SCARA3, SELENBP1, SH2B2, SIPA1L2, SLC22A23, SLC35A1, SLC48A1, SPARCL1, SPATA7, TET2, TFF3, U2SURP, VIP, ZCCHC7, ZNF557, ZNF649
Column: 170289.f1.pdf-576-PRORSD1P

Genes (42): ABCC3, APOO, ATP8A1, BEST2, C3orf38, CEP70, CPEB3, CWF19L2, DOCK11, DTWD1, EXPH5, FGD4, GK, GPA33, HSBP1L1, HSD11B2, JKAMP, LYST, MID1IP1, MIEF1, MON2, MRPL34, NEDD4L, NHSL1, NRIP3, PCLO, PLCD1, PPP2R3A, RBM25, RMND1, RNASE4, RPGR, SGSM3, SPTLC3, SULT1A3, SUPT20H, TNFRSF10D, TRUB1, VWF, ZNF18, ZNF253, ZNF503
Column: 170289.f1.pdf-577-ARL14

Genes (45): ACOT7, AMY2B, AP4B1, C12orf57, CAMK2D, CASD1, CCDC112, CCL13, CDC50B, CENATAC, COL6A3, CPA3, EPB41L4B, ETFRF1, FARP2, FUBP1, GPATCH2, H4C2, HSD17B11, LIN52, MED21, MYOF, NAPEPLD, PAIP2B, PALLD, PDE9A, PIGN, PLD1, PLPBP, PRDX4, PTTG1IP, RNASEL, SDCBP2, SLCO2A1, SLX9, SMCHD1, SPON1, SRSF1, TDP1, TMEM242, TMTC4, TPT1, VSIR, ZFHX2, ZSWIM6
Column: 170289.f1.pdf-578-KRT74

Genes (46): ACO2, ATG4A, BAP1, BLTP1, CCDC14, CD74, CDS2, COPZ1, COXFA4L3, CRACR2A, CRYZL1, CYB5D1, DENND1A, DENND5A, DTD2, EIF3L, EIF4B, FAM162A, FOXF1, GLTP, KLRG2, MAFB, MEGF9, MR1, MRPS22, MYO1C, NAAA, NGDN, PAPSS2, PDSS2, PGM5, PHYKPL, PPP2R1B, PRKAR2A, RABGAP1L, RBBP4, SCARA5, STXBP1, SYTL4, TLE3, TNRC6B, TSPAN13, UGP2, VDAC1, WDR7, ZNF318
Column: 170289.f1.pdf-579-ASTN2

Genes (45): ACAA1, ANK3, ANKRD36, ARID1B, C1QBP, CMC1, CTSG, DNAJC4, E2F2, ECHDC2, EPCAM, EYA3, FAM161B, FGL2, FUCA1, IKBKE, IMPDH2, MAB21L2, MS4A8, MVB12A, NAGK, NEMF, NEUROG3, NKTR, NSG1, NSMAF, PDXP, PLAT, PLPP1, PRDX6, RABEP1, RGMA, RHAG, SYNE3, TCF21, TMEM268, TMEM54, TMIGD1, TRIQK, TSPAN7, TTLL3, UNC5B, UQCRC1, ZBED8L, ZFYVE1
Column: 170289.f1.pdf-580-LOC120364

Genes (43): ADGRG1, ARF3, BPI, CBX3, CCDC59, CNTROB, COQ8B, CTNND1, CYP2R1, EHBP1L1, GOLT1B, GRIN1, GRINA, KDM2B, KIF11, KIF15, LASP1, LONP1, MALL, MICALL1, MRM3, MTA2, MTERF3, MTHFD2L, NCBP3, NUP107, NUP205, OIP5, PHF11, PPP1R13B, PSD2, QPCTL, RGS12, RIPK2, SF3B5, SLC75A1, SYNJ2BP, TIMELESS, TIMM44, TMEM91, TMSB10, VPS13D, ZMYND19
Column: 170289.f1.pdf-581-CD79A

Genes (45): ANO3, C10orf71, CAD, CCL4, COL18A1, CSNK2B, EOLA2, EPPK1, FANCG, FANCL, FCHSD1, GINS2, GTF2IRD1, GZMB, HAUS6, IGFBP7, JAG2, KIF2C, L3MBTL2, MCM3, MORC4, MROH8, MTG2, NAPRT, NCAPG2, NOC2L, NUP85, OAS3, OLR1, PCBP3, PORCN, PPIA, PSMA1, RAB15, RBM28, RFC5, SLC25A32, SLC35A3, SLC38A3, SPOPL, SRSF3, TIE1, UTP25, WDR33, WDR43
Column: 170289.f1.pdf-582-NDE1

Genes (48): AOC2, AP1G1, BHLHE22, CBX4, CDH26, CECR2, CFAP45, CFAP97, CHD7, CKS2, CLCN7, COL24A1, COMT, CSPP1, DARS2, DOK1, ERO1A, EXOSC8, F2R, FAM3A, HEATR4, HOXB6, HS2ST1, ILF3, ITGAM, ITGB1, JAKMIP2, KIF19, KIF9, MICB, MRPS17, MYO1H, NRK, NUP37, ORAI2, PLIN4, POLN, POLR1D, PTCD1, RASSF7, RFX4, SLC26A4, SOX9, TMEM109, TNFRSF10A, TPTE, USH2A, ZWILCH
Column: 170289.f1.pdf-583-ARIH1

Genes (48): ADAMTSL2, ANGPTL4, ANKFN1, BCL6B, CA6, CARD11, CCDC92, CEP250, CSE1L, CTPS1, CYP1B1, DCC, EPS8L2, EYA1, FBXO46, GPRC5C, GTF3A, ICAM1, INTS13, IQCH, IRAK1, KRT39, MAK, MCM7, MLLT6, NALCN, NFE2L3, NPHP1, ODAD4, PKD1L3, PLD6, PRDM8, PSAT1, PSMB8, PSMG1, RAPGEF4, RPL35A, RTL8C, S100A11, S100A6, SLC7A1, SLC7A6, SP140, TMEM14A, TMEM184A, UBE2L6, YIPF3, ZNF587
Column: 170289.f1.pdf-584-ADFP

Genes (45): ABCC2, AKT1S1, ALDH4A1, AP1S2, BOP1, CAMSAP2, CASS4, CCNA2, CDC25B, CGNL1, CLNK, CTNNBL1, CTSD, DHCR7, EIF2AK2, EVA1A, FBXL13, FEN1, GBP1, GLIPR1, IFIH1, KYAT1, LIN7A, LITAF, LRRC57, MET, MMP13, MOB3C, MROH1, MSLN, NCOA3, NEB, NPC1L1, NPVF, PPM1F, PSAP, PTPRU, RDH10, SEC24D, SFXN5, TMEM161A, UBE2V1, WDR31, XKRX, ZNF474
Column: 170289.f1.pdf-585-ABCA13

Genes (45): ARHGAP23, ASPH, CDCA7, CFI, DEPP1, DNAAF4, EDAR, EFNA3, EME2, ENTPD4, F12, GINS1, GPX1, HNRNPL, IFIT3, INHBE, IQCE, ITGA3, KIF4A, KMT5B, LCA5, LGR5, LMNB2, LPIN2, MACC1, MAEL, MCM8, MED25, MTMR10, NHERF2, NNMT, NT5DC2, OBI1, PHLDA3, PPP4R4, SLC12A7, SLC16A5, SLPI, STAT1, STK31, TAPBP, TFEB, TINAGL1, TNFRSF21, TRIP13
Column: 170289.f1.pdf-586-ADAMTS3

Genes (48): ANLN, APOE, BGN, BUB1, CDH2, CEP55, CERKL, COL4A1, DCAF13, DOK4, DPEP1, DYRK2, F11R, F5, FANCI, FOXM1, FZD5, GFPT1, GPSM2, HILPDA, IDUA, IFIT5, KLHL35, KLK6, MCM4, MIF, MMP14, NEBL, NUTF2, PBK, PCSK6, PHLDA1, PIWIL1, PLEKHA4, PPARA, PRKD2, RAB3D, RNASET2, RXRA, SOD2, SRCAP, SSH3, TACSTD2, TMEM106A, TRIM56, TRPM4, VNN1, VRTN
Column: 170289.f1.pdf-587-UNC93B1

Paper: PMC4060771 (part 7 of 9)
